Paper: PMC12381284
Gene lists read by software from the paper's tables and supplementary files (Rummagene). Names were converted to human gene symbols, whatever the organism studied; row order is not kept.

Column: 41467_2025_63295_MOESM3_ESM.xlsx-tableS1-Gene; 41467_2025_63295_MOESM6_ESM.xlsx-Figure1-Gene
Genes (364): RNF114, MARCKS, CFB, CYP1B1, BAG1, MAP3K14, MT1F, TRAF3, CLEC4D, ZBTB21, TMEM268, FNDC3B, TNFAIP3, NAPA, GEM, MS4A4A, BCL3, UBE2L6, APOL1, MOV10, TYK2, IFIT2, CCDC92, PHF11, EIF2AK2, GBP2, IL6ST, OGFR, GLIPR2, TRIM5, AMPH, LEPR, CDK18, MAFF, FNDC4, PYCARD, ATG12, CD38, STAT1, RALGDS, IRAK2, ANGPTL1, OAS1, STING1, SLC25A30, MCOLN2, TRIM38, TUBA1B, CD63, CCNA1, B4GALT1, CCR1, CD14, HPSE, AHRR, PMM2, TENT5C, LY6E, CXCL10, PLAAT4, BUB1, IRAK4, MICB, EHD4, JADE2, LY96, IL1B, TMEM51, CCL4, BLZF1, MRPL54, FCGR1A, HLA-C, PXMP2, CRP, RTP4, ALDH1A1, PDHA1, RIPK2, TRAF6, MT1M, LIPA, CLEC2B, CCL19, PMAIP1, N4BP1, DDX6, HSH2D, RAB4A, TAP2, TNFSF13B, SP110, TAP1, NCOA3, JAK2, NMI, CCL8, GLRX, IL10RA, ARHGEF3, SNN, BTN3A3, ENPP1, NAMPT, SPATS2L, RTCB, SERPING1, ISG20, PTMA, NDC80, CSRNP1, CGAS, HLA-G, IMPA2, ADM, SLFN5, PML, ELF1, PADI2, DIRAS3, G6PC1, PDK1, WARS1, OASL, ERLIN1, ANKFY1, TCF7L2, VAMP5, KLHL22, CCND3, TMEM140, COXFA4L3, FBXO6, MVB12B, GMPR, MX2, MT1X, ODC1, DTX3L, OAS2, ETV7, LGALS3, HLA-E, GBP5, MASTL, ABLIM3, RNF19B, HERC6, RNF24, RBCK1, IFI16, COMMD3, IFITM1, GBP3, OAS3, PPM1K, IKBKE, SLC1A1, NOD2, IRAK1BP1, FZD5, ATG9A, PDGFRL, CYTH1, NEK7, CX3CL1, PLEKHA4, PFKFB3, IKBKG, TMEM255A, TGOLN2, ATP10D, ABTB2, PABPC4, SPTLC2, RNF213, PLIN2, SOCS2, IRF9, EIF3L, ABCA9, LGALS9, LRRK1, RASSF4, TRIM14, ATF3, EXT1, MTHFD2L, MAB21L2, ACSL1, BMAL1, SCARB2, VEGFC, ANXA2R, CCL7, IKBKB, C4orf33, PRKD2, IFNGR1, ADAMDEC1, GPX2, FZD8, CPT1A, BLVRA, AQP9, PXK, IL15, NPAS2, CLEC4E, STARD5, LONP1, ISG15, CD69, MAX, SSBP3, GBP4, ST3GAL4, SCO2, GJA4, CXCL9, JUNB, DCP1A, LPCAT1, FAM241A, NRN1, IFIT1, MT1H, IFI35, RAB27A, CD80, TXNIP, SAA1, GPATCH11, NUCLEOLIN, SAMD4A, OPTN, RSAD2, GCA, ATG5, DDX41, PSMB8, CTCFL, TRAFD1, CNBP, IL1R1, DUSP5, UPP2, GTPBP2, GZMB, GALNT2, CCL5, LAMP3, TENT5A, IRF3, ZNF107, MSR1, MTFR1L, LMO2, RPL22, APOL6, TFEC, DHX58, TBK1, TLR3, DDX23, ZNF385B, MAFB, AIM2, NUP50, TAGAP, BCL2L14, AGTRAP, RGS1, CDK1, CDKN1A, CD9, DEFB1, IRF1, IFI30, MYD88, HLA-F, MAP1LC3A, STEAP4, TNFAIP6, CHMP5, ARG2, USP18, CCL2, PSMB9, PARP12, SECTM1, SIRPA, LGMN, CD74, CXCL11, MCUB, TRIM21, DICER1, SAMHD1, APOL2, IRF2, DDIT4, AHNAK2, LAP3, GK, IFIT5, IL10, APOBEC3A, RETREG1, BATF2, NFIL3, B2M, IL1RN, CD163, XAF1, SLC16A1, CD274, PLSCR1, ZBP1, TNFSF10, TDRD7, B4GALT5, NT5C3A, PIM3, MYOF, MAP3K5, SERPINE1, SPSB1, IFI6, AKT3, SUN2, DDX3X, CASP7, ADAR, LCK, HESX1, DDX1, TANK, STAT3, NOS2, CALR, TIMP1, RNASE4, ETV6, CNTNAP2, CRY1, IFITM2, ANKRD22, KIAA0040, S100A8, ULK4, IFI27, CASP1, VMP1, HK2, SMAD3, EPSTI1, PI4K2B, TREX1, CES1, P2RY6, IFITM3, UNC93B1, C1S
